Paper: PMC10313326
Source: Rummagene, which extracts columns of genes from supplementary tables. Genes are given as human symbols even where the study used another organism, and not in the table's order.

Column: Table3.xlsx-Sheet1-Comparison_of_mRNAs_in_two_gene_expression_datasets_Targetscan_microT
Caption: Click here for additional data file
Genes (298): UBE3A NCBP3 BMPR2 PIP4P2 CREBZF SCN2B ENAH MATR3 SRRM3 ABI2 GPATCH2L ZBTB20 FZD4 PAX6 SYTL3 UNC13A IGSF10 PDPK1 ZFYVE26 SLC4A4 MAL2 PDE5A CPPED1 SOX14 ATXN7 ANKHD1 ELAVL4 CYP7B1 AGPS JAK2 CORO2A ATG2B SAR1A SETX CDIN1 SOX12 PPARGC1B PDE3A GRM5 ANGEL2 RBPJ CHD7 KLHL3 MYO9A CDK5R1 RBM27 ARL4C NLK KCNJ3 IFT20 SENP2 COL4A4 CCDC171 CNIH4 DST YBX1 YAP1 RPN1 HOXD12 ADAT2 ASCL1 PACSIN1 SYP EBF3 SLC31A1 TCF12 LSM12 MAP3K1 USP1 ARAP2 PDK3 CCDC39 GREB1L SLC7A11 KLF8 CTBP2 FKBP5 ELAVL3 PRDM16 NFIX YWHAZ SERBP1 SDHAF3 WNT8B PLXNA4 RS1 AHR SFXN1 HLCS SPRY3 SYPL2 PALS1 ARHGEF12 ACSL3 SOX6 KCNAB3 WWC2 GRIK2 TNPO3 ZNF366 VTI1A DIAPH2 EXT2 CSNK2A1 TBC1D9 TMEM65 KLHL9 BACH2 AP1AR GALNT15 DNAJC16 ELK4 LRAT SEMA6D KLF4 RBM48 AP5M1 KLLN POU4F1 LRP5 NUFIP2 MXI1 GMFB PDE11A TSC22D2 MED13 SOCS5 XPR1 PLPP3 DLG3 PATZ1 NFIA MSL2 RMDN3 PDGFA GOSR1 INSIG2 ERC1 RNF126 UST MLLT1 ARHGAP35 LDLRAD4 TCF4 CASZ1 NDUFB9 ZFHX4 PTPN4 INSR LMLN BBOF1 INSM1 DPY19L3 RNASEH2B HERPUD1 CCDC117 EIF3H JUND RBM24 MIER3 CYB5B UBE2E2 C19orf44 SLC11A2 IKZF3 ELAVL2 MAP3K21 FLG2 MEIS1 CSRNP2 YWHAB MOB1A NR5A2 PRP4K DACH1 GREM2 C3orf38 SPAG9 PHLDA1 AKAP1 TRPS1 MBNL3 LYSMD3 PDE4D VAT1L ADGRL1 EMC3 MBNL1 SLC2A8 ZFPM2 USPL1 QTMAN HIVEP2 SACK1F NAT10 SOCS4 PDGFC KIAA1549L MSI1 SP1 ISL2 GATA6 AP1S1 STX7 GATAD2A UBA2 NBEA OTP ABRAXAS2 EIF4G3 KCNE3 ATP1B1 EIF4H FAM168B FRRS1 PURB ZFP36L2 SGIP1 PRKD1 FOXF1 HAS2 RORB SHB HOXA5 NOTCH2 EHMT1 SKI CBX2 POU3F1 LHX9 SGMS1 BCORL1 FMC1-LUC7L2 ORMDL2 CHSY1 HNF1B CEMIP RASSF8 EIF1 PTPN3 SHANK3 DIP2C TIMM8A PIAS1 AKIRIN1 LUC7L2 PITPNA DESI1 VPS53 HOXA3 CADM1 RASSF4 OTUD7B GPR39 CCND2 ATG14 HSPH1 RTF1 KLF5 HS3ST3B1 BNC2 TMEM26 TEAD1 CDC37L1 SAMTOR CAST ATXN1 TSC1 SHOX2 IFT74 MTCL3 RGS16 EPB41L2 CEPT1 ING5 SLC16A2 SYNJ2BP B3GAT2 CEP41 SLC25A12 PAX2 PIPOX HNRNPD NR6A1 ZRANB1 IKZF4 ATXN7L1 KLF12 TNPO1 AEBP2 QKI SOX21 IGFBP4 SETBP1 GRIN2B PLEKHA3 RBM47 MAPRE2

Column: Table3.xlsx-Sheet1-Unnamed_1
Caption: Click here for additional data file
Genes (679): RAB3GAP2 CCSER2 BRD7 PIK3CA RORA SLFN5 CCL28 CENPO ABITRAM SFXN1 NIPSNAP2 DYNLT2B ARHGAP5 BBX CHSY1 DESI1 FIGN PLSCR1 NCBP2 VPS13B H2AJ KLF5 AMOT BRCA1 EPHA4 SYNJ2BP FYTTD1 DCTD PPM1A UHMK1 IKZF2 STX12 CCDC91 LRR1 ANKRD10 GPATCH2L TNRC6B ASPH TRIM66 ATP6V1C1 HLCS NKTR FIRRM INSIG1 RBMS1 SOCS5 SPRED2 CBX3 HDAC4 HNRNPDL MLEC CXADR SPRED1 CACNB2 DYNLT3 RAB27B YAP1 NXPH4 SULF1 PPP1R13B TMED4 MYOF ANKRD50 OTULIN PLCB4 TENT2 LRRCC1 ELOVL6 TCIM TMEM87A ZNF680 B3GNT5 NEDD4 BAHCC1 CSDE1 NFIB PRP4K AP1AR MTF2 SOX6 ITPR2 PROS1 OTUD7B GTF2A1 HOXA3 YWHAB ERVK3-1 NHLRC2 GASK1B CP INTS8 ELAVL2 LRAT CAST PDE8B SOCS4 MPC1 FZD6 RBPJ SKA3 MBD2 CSTF2 SNX30 DNM1L AS3MT PTPN4 MYO9A SEC16A EIF2A KDM3B RNF125 FRAS1 XKR6 MB21D2 GATA4 MTUS1 NIPBL INSIG2 PDGFA MBNL1 ING5 MMD PNPT1 ATP1B1 UNC13B ARID2 SRSF7 NT5C2 TMEM161A CIP2A NECAB1 VCPKMT ZNF8 TAOK1 RASA1 STAM2 ZFAND5 THUMPD2 IP6K3 ZDHHC20 ICE2 TPR HOXB3 DPYSL3 PDE3A METTL14 B4GALT5 EBF3 MAP3K13 MYCBP RBM39 SVIL LNPEP ABI3BP HNMT TRAM2 ARHGEF12 ATXN1 MBNL3 DDX18 MFSD8 CHL1 CDK5RAP2 YWHAZ SPOP TLK1 STRAP GPHN USP14 STAG2 EAF1 ZNF518B VPS13A SLC7A11 TMX1 LRFN1 CNIH4 ATPAF1 PCCB NLK MATR3 PTP4A2 POGK FAM135A MAP1B MAP3K5 MXI1 SLC60A2 DNAAF10 CEP152 CNOT4 MTREX EXT1 LDHB EIF5A2 UBXN7 TMEM135 CAPRIN2 RBMS3 MAP3K21 ZSCAN30 UBE2E2 LARP4 REV3L DDX19B CCDC30 PPARGC1B PDE10A SNAP91 JAK2 C18orf54 EIF4H FUT8 G2E3 CRYBG1 POC1B UBE2V1 PRKD1 TADA2A SEMA3D TMEM106B MEIS1 ARHGAP35 MED13 CYFIP2 DNAJC21 BIN2 ARHGEF9 CUL2 PCYOX1 PHF6 MEF2A ONECUT2 PHYHIPL DIS3L ATRN SLC9A6 PRLR BMPR2 GPATCH8 ULK2 ELK4 ORC5 ACSL3 SAMD9 NEXN RPN1 NDUFS4 TNPO1 EMC3 CEP85L APBB1IP PABIR1 AKIRIN1 SHPRH TSC22D2 APBB2 MCM9 ZFP91 TCF4 BCL10 HS3ST3B1 EIF3J CPEB2 SOS1 USP7 SNX27 DCP2 CTBS SGMS2 AEBP2 OTX1 CPT1A SPTLC3 TADA1 UGCG DIP2C HIPK2 PITPNB RB1CC1 FBXO22 BTBD7 NUP54 AHCYL1 ZFP36L2 BIRC6 PIP5K1C NBEAL1 TBC1D9 TENT4B SARAF MAP10 RC3H1 NEMP1 ERBIN EIF2AK2 ABCC5 NBN NCBP3 AGPS AR STK39 N4BP2 PCNX1 ROBO1 PYGL C3orf38 CHURC1 IFT80 ELAPOR2 NFAT5 NFIX DDX50 KIF15 ZNF462 USP38 PHF3 TOP1 SPAG9 MAP7D1 ZBTB33 ANKHD1-EIF4EBP3 RHOBTB3 NMRK1 SEC23A RLIG1 IL1RAP MEST MMGT1 QKI GOLPH3 BBS10 RASSF8 OXTR TOPORS REST PON3 UXS1 DBF4 SGK3 WBP1L SERTAD2 LMAN1 TRAPPC6B MYO5C SPCS3 CCDC186 TOR1AIP2 TMEFF1 NCOA7 TTC3 GAPVD1 MSANTD3-TMEFF1 THOC1 SPINK13 RIOK2 BMPR1B ZNF800 PDHA1 RICTOR TNRC6A KIT USP22 CACNA2D1 NT5DC1 TSPAN18 THBS1 ITPKB UPF2 DLG2 POLR3G HAS2 CUL5 PDPN CPNE8 DST SGMS1 CLEC17A GABRB2 ERLIN1 KCNJ2 ITGA10 USP6 NR2F1 DAB2 TCF20 MCU DLG3 EIF4G3 RAPGEF6 KIF5C NR4A3 RUNX2 NUS1 DMD XYLB RIT1 PPP1R21 IGFBP4 PPP4R3B ARRDC3 PDE4D MGAT4A TAX1BP1 SASS6 PNMA2 DICER1 PURB ANKHD1 RAP2A ZMYM4 TMED5 LCORL GOLGB1 HOXC10 MORC3 SAMD8 CDIN1 ZRANB2 XIAP FCHO2 SMYD1 MAP3K20 CADM2 RAD50 ENAH CAPRIN1 ARIH1 SLC44A1 KIAA0408 RAB30 METTL16 SPOPL HMGB3 SENP2 ERBB4 PTPN12 KLF4 SAMTOR B3GALNT1 PAQR3 MTPN DCUN1D5 SMARCAD1 USPL1 ZFYVE26 PAFAH1B2 SUZ12 CCDC6 HOXB9 NCOR1 ITGA8 NFIA PRDM1 USP1 CNOT6L HOXA7 ARHGAP12 JPH1 HOXA5 PALB2 CRISP3 ITPR1 TSC1 RPRD1A TRIM39 FAM76B SMAD2 IREB2 SAMD4A JPT1 PALM2AKAP2 POU2F2 PNN PSRC1 HBS1L ZNF695 SESN3 ARHGAP32 ZNF704 CTBP2 FGF7 SNTB2 XPR1 FZD4 FBN2 ABI2 JUND ASF1A PTPN3 DYRK1A NAPB NUFIP2 YPEL2 PBRM1 ZBTB35 CEBPG NOTCH2 REPS1 SP1 LRP5 RANBP3 FGF13 B3GALT1 LPP POPDC1 SMURF2 CHD6 ZMYM2 ARMC8 RALGPS2 BLOC1S6 CAMTA1 SNX4 LMBR1 RBM41 MLH3 SMARCC2 YBX1 PDE5A BRD10 STRBP PATZ1 CELF1 UBLCP1 RAB7A KLHL20 SMIM21 ZFHX4 NPY1R CCDC82 SYTL2 PALS1 SETX SRXN1 WDR37 LSM12 PDPK1 ILRUN RAB6A ATG2B ZNF385B GCC2 PPARGC1A ORMDL2 RBM27 HIVEP2 GATA6 STBD1 IPO9 RBM24 MPHOSPH9 ZFHX3 RNF139 HYCC1 MAST4 RLIM ZNF829 PITPNA PLEKHA3 ZBTB20 PSD3 USP13 SH3BP4 ADGRG7 ADAM22 RNGTT TSLIG3B PCSK6 MINDY2 GTF3C2 SAR1A CDC27 MSL2 LUC7L2 TOB2 QTRT2 GCSAM MIER3 ARAP2 YOD1 DRAM1 PAFAH1B1 SSR1 SRSF6 KDSR CRISPLD2 SLC35A2 MOB1A TMEM178B CCDC117 ADGRL3 MKRN2 NUCB1 LRRTM2 ENTPD5 CCNI EIF2S1 ARHGEF37 MIB1 VAMP4 MTDH LARS1 OTUD6B BKGD MAP4K3 FOXK2 FN1 DCAF7 PNPLA8 CYB5B IL13RA1 HSP90AA1 SIPA1L2 INHBA STK38L ACSL4 SLCO4C1 TCF12 SUPT3H SH3PXD2A RIMS1 LPGAT1 SPOCK1 NXT2 UST UBA3 PEDS1-UBE2V1 ADGRL2 DEK CTSC MMP16 SCN3A SLC35B4 CLDN1 CAMK4 SPIN3 CDC50A THAP5 DERL1 PAX6 DDX42 PPP2R5E KDR HSPH1 DNAL1 ATXN7 WWC2 MPP7 PSIP1 JMJD1C JDP2 PIPOX FMC1-LUC7L2 MDM2 EXOC5 PDE7B INSR RLF WDR43 NOM1 PGM2L1 FAT3 CCN2 FAM111B LOX KMT2C ODF2L JARID2 CCSAP GREM2 SELENOF SERBP1 CCDC66 FAM47E-STBD1 HOXC4 AGO1 GAREM1 HERC4
